Gene lists read by software from the paper's tables and supplementary files (Rummagene). Names were converted to human gene symbols, whatever the organism studied; row order is not kept.

Genes (5): ITGB1, PTPRC, CD44, CD34, THY1
Column: pone.0272526.s001.docx-0-MSC_positive_markers
Caption: were negative for cell surface markers of hematopoietic cells, such as CD34 and CD45 (**S1 Table**)  Surface marker expression in mesenchymal stem cells (MSCs) from various tissues.(DOCX)  Click here for additional data file

Paper: PMC9355172
